Source: Rummagene, which extracts columns of genes from supplementary tables. Genes are given as human symbols even where the study used another organism, and not in the table's order.

Genes (5): HLA-B, HLA-C, HLA-DMA, HLA-DPB1, HLA-G
Column: v1.xml-Table_2-Locus

Paper: PMC13606721
